Paper: PMC4154588
Source: Rummagene, which extracts columns of genes from supplementary tables. Genes are given as human symbols even where the study used another organism, and not in the table's order.

Column: v1.xml-Table_5-Gene_nearest_gene
Genes (6): AGA ATP11A KCNK1 NRG1 PKD1L1 REEP3
